Paper: PMC4814902 (part 2 of 3)
Source: Rummagene, which extracts columns of genes from supplementary tables. Genes are given as human symbols even where the study used another organism, and not in the table's order.

Column: srep23857-s1.xls-Table_S12-Supplementary_Table_S12
Caption: Supplementary Information
Genes (1703): CDK4, GPR141, SNAPC5, FGFR2, TRIM24, TTN, ITGB8, MERTK, MAPKAPK5, RPS6KB2, PRKCB, SRPK2, FAS, TLK2, HSP90AB1, SCYL2, STRN4, TRPM8, CDC34, HNF1A, OLIG2, MAX, RIPK4, PXDN, TNFRSF17, ENHO, LRRIQ3, TOX3, BCL2A1, PLAG1, ADAM10, LATS2, CNBP, MAPK6, TLR7, FLT4, SPTAN1, RHOH, CBFB, RIOK1, CREB3L2, TRADD, SCD, STK39, PDK2, FLT3, HIF1A, NEK7, MRPS15, BCL10, POU5F1, SSX1, FANCB, TSC1, ZNF423, ZNF276, POU2AF1, GSK3A, PEAK1, HMGA2, STAT1, TNK1, KIT, ERBB3, STK33, CDK20, CDKN1B, GATA1, DNAH8, CHUK, MDM2, JAK2, EIF5A2, PAK1, ACVR1C, TENM1, NDUFA3, CTDSPL, ARFGEF1, CTBP1, MAP3K8, STK4, TTL, MAP3K10, SPP1, JUN, NDE1, MYB, STK32B, EPHA8, NEXMIF, DYRK2, TIE1, PIK3CB, BLM, DAB1, UHMK1, NUAK1, HOXA9, MTCP1, TNFRSF9, MTCL1, CASP3, EGFR, ERCC5, KPNA5, LTBR, SRPK3, CD79A, EPHA2, PKN1, KDSR, HSPA1B, PLK2, MAPK9, RAB15, SNX19, FGF2, ADAMTS20, CDC42BPA, MAP2K6, CTLA4, MYO18B, PKD1, STK10, TLX1, CCNB1, SOX10, FANCG, SYN3, TBX18, OXSR1, ADHFE1, BAP1, IRAK3, LAMP1, RASGRF1, NUP210, TNIK, LRP1, MMP20, RARG, PAWR, POLG, MAP3K7, H4C9, MECOM, PLAT, TRIB3, ADAM29, CHRNB4, FNBP1, ATM, PDIK1L, FER, CDKN1A, MMP8, RNF130, CCNG1, FBN1, TOE1, CCR5, PLPP5, TESK1, TERT, KSR1, FGFR3, MSMB, RBL2, TAF1L, PRKD1, AFF1, GLYAT, WEE1, JAG1, CSNK1G2, CDK11A, PAPPA, TNFRSF18, BMF, EIF2AK4, AIFM1, PTPRD, VDR, FSCB, ALPK2, RPN1, PTK6, ERG, NACA, PIM3, ZBTB16, IGFBP5, FBXO11, NPR1, CLPTM1, ZFYVE9, ZNF521, LASP1, IFNA2, TPO, H2BC12, RAF1, UBE3B, CCNE1, CDC5L, SRF, CDH11, XPO5, GNAS, ALK, HSPA1A, RCBTB2, PRKCD, PRKACB, CSPG4, MYO3B, FRK, HNRNPH1, RANBP9, RPS6KA1, IL1B, CDK1, TFDP1, JARID2, TNFRSF1B, RPS6KA6, BRAF, BCL2L1, PRKX, EPHA3, SOS1, CYP1A2, ADCK5, GATA2, CHL1, DLL1, ABL2, TSSK3, MAP2K1, NOTCH3, FUS, APAF1, F8, FLNC, SLC22A3, TGFB3, BRCC3, ZNF497, CLTCL1, MELK, STK17A, FBLN5, LHFPL6, ADAM12, LIMK2, HECW1, PLEKHA5, LAMA1, PKN2, ILK, BCL9, RB1, PIP5K1B, DOCK3, NOS3, HMMR, SLC30A4, HDAC4, PDPK1, C11orf65, TNFRSF11B, TRIM37, IL18BP, ARHGEF10, P4HB, NEK11, MYCN, CDC25A, PLCB2, TMEM74, STAT3, CNTRL, BCL6, ALPK3, BRCA2, PI4KB, WNK2, TRAF2, ARHGEF12, LRP1B, PAK6, FGFR1, CHEK1, PAX7, PTK2B, KAT6B, CEBPA, PRKDC, FFAR2, MAP3K1, BTRC, CYP3A4, RIPK3, ROR1, BCL11B, SOCS1, CD40, MAP4K5, STOML1, CASP2, NLRP6, CSF3R, CYCS, TCERG1L, TSSK1B, C1QTNF12, SHH, SSU72, VEGFA, OMG, LTBP3, PARP9, PTCH1, MCM3AP, DDR1, ARAF, DFFB, CSNK1A1L, DDX10, ATF1, ARHGDIB, STK24, GSK3B, RASGRF2, CDK16, TUSC2, BCL3, ASTN1, JUNB, FMO4, KRAS, RPS6KL1, RFC4, IRS2, PATZ1, NEDD9, PSKH2, KDM6A, CASP7, BRCA1, SLC16A3, CNTN5, DIP2C, APBB1IP, PLCG2, TOP1, STK40, PTPRT, SMC2, DDT, INHBA, MARK3, CXCR4, CDK5, SACS, ITK, BAG6, CDK8, PAX5, FMN2, CDC42BPG, PAQR4, NCOA3, RIF1, DYRK1A, SOCS3, ORMDL3, CHEK2, PPP1R3A, CYP19A1, MAPK4, MTOR, GAK, NBPF10, ASPSCR1, KLK3, TTBK2, TNFSF10, AXIN2, MAP4K2, NUMA1, SGK2, NONO, LPP, CATSPERB, OMD, PRKAR1A, MAP4K1, IL1RAP, KTN1, NR3C1, DBN1, HEPH, ATP13A5, DDX1, HDAC8, CTSL, EWSR1, STK31, HBD, FES, CHD1, ATRX, ANGPTL4, FHIT, RUNX1, EIF4B, MYLK2, NLK, SCYL1, DXO, STRADB, MAML1, EPHB4, GUCY2C, CEP43, SS18L1, F12, MYLK4, COQ8A, ATP10A, LMO1, DICER1, PAK3, CCDC50, TRIB1, MAP4K3, ITGA5, SCYL3, MCF2, PPP3R1, SP140, NFATC1, PPP3CA, BOK, PARG, PRG4, TFRC, SMAD2, CDKL5, MAML3, MYD88, CYP27B1, ATR, MLLT6, CDH2, XRN1, PSPH, SGK3, DCLK1, PGAP3, TAL1, CCL4, VRK1, HDAC3, MATK, CSK, CDK13, TAB1, MUSK, CRTC1, FBXO43, MAPK13, SUPT3H, NRBP2, RPS6KB1, AKAP12, CASP6, JUND, MLLT10, ADGRB1, GADD45A, NEK8, WAS, BRD3, TSC2, CLK3, STARD3, MYBL2, CXCR2, SLC60A1, PRP4K, MAF, ACSL6, SLC50A1, TESK2, TPM4, PRKCH, PCDH15, PRKCQ, AKAP6, NOVA1, SOST, CARD11, BCL2L11, XIAP, SPRY2, TYRO3, RGL1, AGAP2, MAPK8IP2, GSDME, EDNRA, FSTL3, RPS6KA5, CDK7, PXN, PHIP, GRK1, HUNK, CDK12, TRPM6, EIF4E, RPGRIP1, TRIM36, TET2, TLN1, MDM4, CERT1, MKNK2, TIMP3, TNFRSF13B, DNMT3B, TLR4, NEK6, NCAPD3, STK32A, NEK3, CASP4, ADAM17, THBS3, NTRK2, COQ8B, PPARGC1A, NEK9, CSF1R, ADAM28, FGF4, ALS2, STK32C, NLRP1, EPHA5, LIFR, CXCL12, DEK, SYK, MSI2, DAPK3, TNFRSF1A, IL2, MLLT1, MRTFA, FOXO1, CTSS, IRAK1, MEF2A, CNTN6, TM9SF1, LRRC7, PCP4L1, FOXO4, LDLR, AXIN1, AIFM3, RPS6KA2, FOXO3, CD44, CCND3, TGFB1, CCR1, VRK2, GNAQ, LMTK3, FGFR4, CNTN1, SLC29A1, DTX1, PKDCC, RIOK3, GRB7, PTCH2, FNTA, CDK10, TRIM28, GUCY1A2, IFNG, CDC42BPB, PIK3CA, MKNK1, ERN2, FANCI, FLT1, NUDT11, RAG1, MET, PIK3R1, EIF2AK3, PAX3, PBX1, NOTCH1, IRAK4, FGF19, LRP2, BNIP3, FANCC, CREBBP, STAG3, TLR9, DCLK3, STYK1, CMC4, LCK, FANCD2, SPAG8, DRD2, PRAME, ULK4, SERPINB4, PDK3, CYP1B1, SLC45A3, TFR2, CD160, GRB2, PIK3C3, PRKACA, NOS2, CDH3, AKT2, MMP1, AXL, HIPK4, CSPP1, GCNT2, NRAS, NEK10, SH3GL1, STAT5A, BAG4, CCND2, FLI1, SIRAL2, TNK2, ACACA, LYN, ADAMTS2, ADAM18, PSIP1, CSNK1A1, PLK4, PRKG1, PAFAH1B2, MAPK11, RECQL4, PNMT, PDGFRB, MED12L, INSRR, ACACB, CXCL9, GMPS, KLF6, EPHA1, NFKB2, STK17B, ETV5, CDC73, TOX, TPPP, GCK, EIF4EBP1, MAP3K3, CTNNB1, KLK7, MGA, RALBP1, PPP3R2, SIK3, VCPIP1, SGK1, POU5F1B, ADAMTS19, LGR5, LDHA, SSX4, BCKDK, SDHC, RAD51B, MUC1, FASN, IL2RA, PDK1, CD40LG, EIF3A, PIM1, TAOK2, PPP2R2A, NGFR, AKT1, RASA3, PRKAA2, CSNK1E, GUCY2F, CDK17, MAP2K4, EPS15, ITGB1, CDK11B, PRCC, SIK1, CDK19, NRK, ULK2, DGKB, PIKFYVE, NCOA2, GRIN2A, ACOXL, MAPKAPK3, MSH3, PIP4K2C, TLK1, MYCL, ADGRB3, EPHB1, ZNF608, HOXA11, NUP133, TRIB2, MAP3K13, MAML2, MASTL, NKX2-1, TNFRSF13C, RICTOR, RARA, ERCC6, XPA, MFSD2A, PSKH1, DSTYK, ELF4, ASPH, KAT7, EPHB3, AAK1, MYLK3, TUFT1, ABI1, MN1, LSP1, LTO1, VAV1, DBF4, PREX2, BCL7A, ADK, SERPINA12, MUTYH, ERBB4, CHD8, PICALM, MLLT3, TET1, RNASEL, ADCK1, ECM1, ITGA7, FGF20, ULK3, IGF1R, EPHB2, POMK, FOXE1, GPR119, STAR, GRK5, RBM15, MAPKAPK2, TNFAIP3, LRRK1, CLPTM1L, MAP2K3, PIP5KL1, PER1, RAD50, MAPK7, TNXB, KCTD14, JAZF1, MINK1, EP300, BID, PLCG1, PRRX1, PDCD11, AMER1, BCL2L2, HORMAD1, MLH1, TNKS2, CAMK4, SP1, SOX2, SBK1, BAK1, RGL4, HIPK2, CASK, REM1, COL1A1, TNFRSF4, WNT1, WT1, PDGFRA, INSR, CCR6, ALPK1, MAPK14, SEMA3B, HLF, TP73, MBIP, THRSP, WEE2, ADAMTS18, NUP214, HIPK1, IDH2, CDKN2C, ATF2, ITPR1, GRAMD1B, MAST3, STK16, BCL11A, SLC6A8, DLL4, CLK4, LMBRD2, RPS6KA4, VDAC1, KDR, DMPK, PTPRC, ZNF384, TCF12, TSSK4, ADCY4, UNC79, MYLK, BIK, MAP3K4, HDAC6, MYC, TAF15, GHR, SLC14A1, FLNA, TP53RK, GAS7, AR, OLFM4, PIP4K2A, CYFIP1, RANBP17, ACKR3, HASPIN, ARNT, CDX2, SDCCAG8, LRRK2, SEMA5B, STAT5B, DFFA, MAPK8, MITF, NIN, JAK1, PI4KA, RASA1, PDK4, DAPK1, IRS1, MTUS2, PMS2, CIITA, PIK3CD, RBBP8, MAK, TBCK, ACVR1B, NGF, BMPR1A, CDKL2, CSNK2A1, BICRA, PNCK, FASTK, EIF2AK2, BIRC2, COA3, SMURF1, MLF1, CYP2B6, CYLD, TMPRSS2, NUDT10, ARHGAP29, NBPF9, NLRP10, MIEN1, STK11, AMHR2, ETV1, MLKL, NUP98, TNFRSF8, CAMK2G, AMZ2, CAMK1D, NPM1, MTMR11, CDC7, ADAMTSL3, RRM2, SNRK, PBK, SIK2, AFDN, CAMK2A, NEDD8, MAP3K6, MEN1, CDK15, BRSK1, COPS5, STRADA, IL1R1, CDKL3, XPC, NFIA, P2RX7, NSD3, HSP90AA1, PSMA4, SORL1, RYK, EPHA6, ESR1, ZNF217, MAP3K20, IL3, WNK1, TYW1, DNMT1, CASP9, INF2, DYRK4, MSN, PIK3R4, SHC1, SMAD7, CDK14, PINK1, CAMKK2, TIAM1, CASP1, EEF1D, MAST2, IL21R, LIF, ADAM32, MAP3K9, CYB5R4, TFPT, CHRNA3, ERC1, DST, SERPINB1, NCAM1, SMURF2, PRPF31, HOXD11, PDGFA, LCP1, DVL1, NEK1, TYK2, CSNK1D, TP53BP1, BRDT, ZNF331, PRKCA, ZNF668, VPS13B, MAP3K5, TPR, EDN1, EIF2S1, ATG9B, PALB2, USP6, ETV4, AURKB, CPAMD8, PHKG1, AURKC, CDK18, ERLIN2, TWF1, FURIN, SMO, GPR137, IKBKG, DYRK1B, MALT1, ASH2L, CLP1, NIPBL, CARD10, NSD2, CDKL4, BCL2, CCL5, CDK3, PMAIP1, BLNK, PKMYT1, PI4K2B, NSD1, FASLG, WHR1, DDX6, TOPBP1, PHOX2B, OBSCN, CCNB1IP1, RHPN2, MAPK10, PAX8, TLR3, SCARA5, BCR, TRPM7, FANCL, FCGR2B, BTG1, TTBK1, CIC, SCRIB, PMS1, PSEN2, RELA, RPS6KA3, PLK1, ELAVL1, MAST4, MARK1, HSPB8, RGL3, STK35, WNK4, WBP4, PIK3C2B, FADD, CTSV, MRE11, CARD14, HSF1, CSMD3, DPYD, NTRK3, LNX2, SS18, OSR1, HGF, BOLA2, WNK3, DACH1, CHD9, RBPJ, AKAP4, COL18A1, MIF, MADD, NBN, FN1, TRPS1, GRK2, GPR183, APC, MAP3K11, ARHGAP26, ERCC2, LRGUK, EPO, CFI, ITPR2, NUTM1, MSH6, EPHB6, MAPK1, CDC25C, NUAK2, DDB2, RSKR, IL1R2, CLK2, FBN2, LIMK1, HOXA13, BGLAP, MAP3K19, ROBO1, ETV6, CCNT1, SRMS, PRKG2, ALDH7A1, PRKCE, DYRK3, SMARCA4, HDAC1, SUFU, PPP3CB, CSNK2A2, TP53, ZMYM2, LRRC2, ITGAV, CAD, NR1H2, CAMK2B, VEGFC, PRKCG, TRIM67, PIP5K1A, EDNRB, ABCC3, TSSK6, WLS, CDKN2D, MYH11, CCR3, PTPRU, SMARCB1, RPS6KC1, SETDB1, CHRNA5, PGGT1B, EPHA10, DLC1, NR1H3, GRIN3A, IKBKE, FLCN, KALRN, STK26, HDAC2, IRF4, CLTC, IKZF1, PTK2, CRKL, CRP, TCF3, MAP3K12, MAST1, ZMYND10, TAOK1, CASP8, HOXC13, CDK6, PPARG, RABEP1, IKZF3, CPNE5, PPARD, PCM1, IL1A, E2F1, EIF4A1, ZFP69B, BMP2K, MTAP, CAGE1, PAK5, GLI3, FOS, CCDC6, MPL, CAMK1G, TGFB2, PRKAA1, PDE4DIP, ESS2, CAMK2D, RUNX2, XPO4, SKIL, VHL, CHIC2, PCSK7, FBXW7, TFG, SHISAL2A, MYH10, UNC13C, LZTR1, YES1, ANKK1, TGFBR2, SCD5, GPR87, TNFRSF12A, ING1, CACNA1F, ERBB2, FRAT1, NEK5, DCBLD1, TAF1, TEC, WDHD1, HNRNPA2B1, NYNRIN, GTSE1, TRIM33, ATIC, RIPK1, EPHA4, FANCM, EPHA7, SMG1, GRIN2B, TOP2A, RALB, SRSF3, NTSR1, HERC2, NPAP1, OR2L13, PIM2, PLK3, MAPKBP1, PRKCZ, PI4K2A, SRPK1, BAD, CYP2A7, TLE1, VEGFD, HRAS, HAPLN1, TGFBR1, LATS1, CUBN, ELL, LETM2, PARP1, PIK3CG, RET, SFPQ, EIF2AK1, PGR, TNRC6B, ABCC4, CYSLTR2, GAB1, CXCR1, PEX5L, NAPRT, CBL, MAGEB16, CSNK1G3, GH1, ITGB4, RAPGEF2, ABL1, TFEB, IKBKB, GRIK1, NOTCH2, GOLGA5, URB2, ACVRL1, BIRC5, LMTK1, SDHD, ADARB2, FNTB, TXK, STAT6, EIF5A, NEK4, GRK6, CHD5, NAV3, GOPC, CDC42, RXRA, CTBP2, EEF2K, CREB1, CYP24A1, IDH1, TBX22, RELL2, GLI1, PHKG2, RGS22, NUP153, ERN1, FH, BAX, CSF2, TRAF6, BRD4, DGKG, TSHR, NCOA1, ESR2, PIP4K2B, LEMD1, GRK7, CSNK1G1, PTK7, SULF2, SIRT1, ULK1, PKHD1, MAP2K5, TACC3, TMEM200A, STK25, RPL22, TNN, HSPA1L, KMT2C, CYP17A1, CDKN2B, FCRL4, TPH1, CHN1, CTNNA2, PRDM16, MSH2, CAMKV, MNX1, PAQR3, GRIA3, NFKBIA, BMPR2, UBR5, FYN, BLK, STK38L, ZAP70, HMGA1, RS1, SP110, DKK1, DUSP6, STAC2, CCND1, LMTK2, HOXD10, ATP8B1, GOLPH3, ID1, FIP1L1, CACNB2, SRC, ELK1, RARB, KIAA1549, KNL1, RGL2, NPR2, SOX11, TNF, NF1, ACVR2A, YAP1, CIT, INPP4B, CBFA2T3, PXK, TGS1, EHBP1, IL1RN, TRIM42, COL3A1, MYH1, HSP90B1, NEK2, ROBO2, TLX3, MOS, GUCY2D, CCR4, LMNB1, SKP2, STIL, TG, PAK2, SMAD3, GLG1, ADGRG4, NKD2, EXT2, ARHGEF7, COL14A1, DCLK2, ISG15, PRKD3, HNF1B, FANCE, ROR2, WRN, SULF1, GRK3, TNFRSF10B, FOXP1, BMP4, PTPN22, ROCK1, PPP3CC, HOXD13, FANCA, IFNB1, ACVR2B, PDZRN4, PTPN1, FGR, BRIP1, EIF3H, FEV, MST1R, TMPO, SUZ12, LYL1, IRAK2, MLLT11, PSENEN, MAP2K2, GLI2, SET, IL6ST, TNNI3K, TFE3, PTEN, SLC22A15, ACVR1, NLRP3, FGF1, IL12RB1, FANCF, ANAPC5, TPM3, MAPK3, IL17RD, STK38, SPEG, STK3, RHOA, ELN, LRP6, EIF4A2, JAG2, EIF4G1, CSF3, CCL3, NPAT, MAP4K4, BRF2, NPRL2, PIK3R2, ERCC3, STK36, ITIH6, DIABLO, TCF21, SLK, BTK, REL, FZD1, OGG1, TSSK2, PSEN1, AFF4, FKBP1A, RIOK2, NSUN6, FRS2, PPM1E, MSH5, CAMKK1, PTGS2, RBL1, RPTOR, NCKIPSD, THRAP3, GRK4, TSPAN8, PRAG1, SLCO4A1, NR2F1, KCNH2, PDGFB, SBK2, TRIP13, PTTG1, RALGDS, MAPK15, YWHAH, CLK1, TEX14, GMPR2, WIF1, DAXX, RAD51, NTRK1, CDKN2A, SPEN, PCNA, SLC4A2, PRKD2, SIX4, PABPN1, TAL2, KAT6A, TP63, DHFR, BMX, NF2, RIMS2, RAP1GDS1, MYO3A, PIK3C2G, TNFSF11, ITGB6, TCL1A, ICAM1, PPP2CA, TBK1, PAXIP1, MYT1, CDH1, AKT3, HIPK3, NOTCH4, BRD2, LMO2, ADAM22, NRBP1, PDCD1, PRKACG, MCM4, PAK4, CCDC170, ERCC4, BMI1, MYH9, TRIO, RPS6, HRK, PRKCI, NR4A3, EML4, RIPK2, SH2D2A, GPHN, KMT2A, PTPN11, MCL1, STKLD1, VRK3, FAAP20, CCNA1, MAP3K2, NCOA4, AURKA, PIP5K1C, BUB1B, CCNA2, GLYATL2, RUNX1T1, RAC1, DMAC2L, BIRC6, PHF3, CXCL10, BIRC3, KDM5A, HOXC11, MAP2K7, CILK1, AKAP9, MMP2, WBP2NL, ATP11A, CDK2, GNRH1, DDIT3, CDK9, TRIP11, MARK2, BBC3, BRSK2, N4BP2, HDLBP, ARID1A, ROCK2, NFKB1, CAMK1, PIK3C2A, FANCD2OS, GPC3, HSPA4, MAPK12, UBAC2, LMNA, UBE2O, MAMDC4, SBDS, RALA, PRKAR1B, ACTA2, TEK, SMAD4, TMEM123, TAB2, PKN3, MARK4, RHEB, CARD9, TRRAP, CD79B, DDR2, CDKL1, HIP1, ROS1, PPARA, HCK, TWF2, MAFB, PML, LTK, ITGA10, CARS1, DAPK2, HSPB1, EIF2B5, OR4E2, TTK, JAK3, AFF3, COX6C, PORCN, PIGU, TCEA1, ART3, MED13L, RAD21, EGF, SDHB, LMNB2, KSR2, ABCA3, EXT1, PASK, BMPR1B, INPP5D, FPGT, TAOK3, B3GALT6, FLNB, PLD1, BCAR1, AP3M1, MPPED2, YWHAQ, MKRN3, MAP3K14, CASP10, TOP2B, BUB1, MMP9, CTTN, ADCK2

Column: srep23857-s1.xls-Table_S13-Supplementary_Table_S13
Caption: Supplementary Information
Genes (34): P3H1, CCT6A, KRT6A, FAM229B, GLYCTK, DSC2, TNNC1, EID2B, STAB1, ROBO1, SEC61G, ZEB1, PDZRN3, AP1S2, DYRK3, EVPL, SACS, VSTM2A, LANCL2, STX2, AP1M1, NT5DC2, EPN3, SACK1H, EGFR, VOPP1, S100A14, IRF6, CLDN7, WDR82, LAD1, VIM, NIPSNAP2, CTNNB1

Column: srep23857-s1.xls-Table_S13-Unnamed_2
Caption: Supplementary Information
Genes (34): CSE1L, MYO1G, ANAPC10, SERPINF2, UCP1, TPM1, NDUFC1, SLA, SH3BP4, TSEN34, STAU1, TJP1, PPIC, PCDH10, DDX27, NAA15, MGARP, MANBAL, ZNFX1, AMOTL2, MYB, YAP1, HHIP, ELMOD2, NFATC2, GMFG, GYPE, PTPN7, RGS18, PTPRC, LAIR1, CTNNBL1, MYO1C, ATP1B1

Column: srep23857-s1.xls-Table_S13-Unnamed_4
Caption: Supplementary Information
Genes (37): TP53INP2, GGCX, ATP1B1, EPB41L1, DEFB136, CPSF6, ARHGAP19, CTTN, SH3BP4, BCAR3, MYOF, CEP250, OR4F21, C20orf173, FAM86B2, PHF20, DEFB4A, TAF5, HMGB2, NEIL2, PUM2, P4HA2, TSHZ2, CNBD2, GMFG, MYB, ANP32B, WWTR1, AMOTL2, SLC35G5, ZNFX1, PPIC, SCAND1, DEFB135, RPL3, MTMR9, DEFB134

Column: srep23857-s1.xls-Table_S13-Unnamed_6
Caption: Supplementary Information
Genes (37): CAPN3, PAWR, S100A10, C9, SKP2, LMOD3, EIF4E3, PLP1, P4HTM, SLC35F3, RXRG, MITF, ABLIM1, CHST15, DCT, SHQ1, SPEF2, PMEL, CACFD1, MLANA, TMF1, SLC38A1, PPL, ARL6IP5, UBA3, EOGT, TMEM184A, SLC45A2, TRIM51, FRMD4B, KLHDC9, OSMR, RICTOR, SYT17, S100B, FYB1, UGT3A2

Column: srep23857-s1.xls-Table_S13-Unnamed_8
Caption: Supplementary Information
Genes (37): CCNA1, SERTM1, PUDP, EXOSC8, BASP1, HIVEP1, DUSP6, RSPH9, MRPS18A, SPRY2, ALG5, CPN1, SPRY4, FAM220A, DSE, ADAMTSL3, MAD2L1BP, ETV4, GJB1, HSD17B6, PDE8A, GTPBP2, SH3TC2, RNF115, LYZ, MITF, BCAS4, AKAP13, SCFD2, FHIT, UCHL1, RAB3C, NSD1, SMAD4, FFAR3, NPAS2, PLEKHG4B

Column: srep23857-s1.xls-Table_S13-Unnamed_10
Caption: Supplementary Information
Genes (34): EIF3L, RASGRP2, ITGB5, ASAP2, CAMKK2, RAB22A, LYL1, PTPRK, TEAD1, PRSS23, NPEPL1, RPS6KA1, ONECUT2, NARS1, NEDD4L, APCDD1L, FECH, ANKRD17, DYNAP, SRRM1, STX16, WASL, PMEPA1, NPBWR2, CXXC4, GAPT, SH3BP4, TXNL1, GNAS, WDR7, YIPF6, VAPB, RND3, CXXC1

Column: srep23857-s1.xls-Table_S13-Unnamed_12
Caption: Supplementary Information
Genes (35): MANBAL, ITGAM, TLX3, DNAH2, CFAP161, CUEDC1, ARHGAP35, TFR2, CBFA2T3, TMEM160, G3BP1, ZC3H4, ACAA2, SAE1, CDC42SE2, SWI5, ERRFI1, SH3BP4, FBXL17, APOL4, CNIH4, SLC43A1, SIL1, ARHGAP29, NPAS1, LYRM7, RANBP17, SLC38A5, TEAD1, FERMT3, SNX7, MLC1, CFAP53, CXXC1, HINT1

Column: srep23857-s1.xls-Table_S13-Unnamed_14
Caption: Supplementary Information
Genes (31): MCU, LTBP3, EVPL, APOO, FBXL7, GRTP1, MAGEH1, COPS8, PRSS58, SCYL1, KCNK7, STXBP1, TAS2R38, TXNDC15, TNK1, UBN2, TBXAS1, MAP3K11, FAM219A, WNT7B, EHBP1L1, ITGB6, SSBP1, SLC25A14, JUP, AKT3, KDM7A, SACK1E, CLCN4, IL4R, SPINT2

Column: srep23857-s1.xls-Table_S13-Unnamed_16
Caption: Supplementary Information
Genes (35): P2RY8, TSEN34, SLC18A1, PARD6B, GDAP1L1, ARHGAP30, OSER1, TSPAN6, LPL, ATP6V1B2, PTPN1, ALG1L2, TRAF3IP3, IKZF1, ZNF705D, RCSD1, CD48, BCL2L11, SH2D4A, CSGALNACT1, GNA11, TSHZ2, JPH2, RBFOX2, LAPTM4A, INTS10, RASAL3, DEFB130A, SH3BP4, TJP1, CTTN, TPM1, GMFG, LZTS1, FNBP1L

Column: srep23857-s1.xls-Table_S13-Unnamed_18
Caption: Supplementary Information
Genes (34): HNRNPAB, PLIN1, ATP5MC2, RIMBP2, ITGA3, GMCL2, LYSMD4, HIGD2A, OSMR, NOP16, SLC43A1, CCN1, ANKRD46, TWSG1, ARRDC4, CNBP, CLTB, MGLL, TSPAN17, ZBTB39, SGMS2, HDAC5, AGBL1, ZCCHC3, PROP1, DDX60, PHYKPL, LRRC8E, MESP1, SWT1, MT2A, KIF7, FAF2, SV2B

Column: srep23857-s1.xls-Table_S13-Unnamed_20
Caption: Supplementary Information
Genes (37): SYNCRIP, TPM1, PAIP1, TMEM267, PRR20D, C5orf34, SPEF2, TUFT1, CRLF3, ANP32B, CPE, THRB, HMGCS1, EVI2A, NNT, CDIPT, CALCA, ARHGAP19, ATP1B1, METRNL, ARHGAP11B, SLC22A5, ZBTB35, CCL28, CCT8, TDRD3, RAB11FIP4, EGLN3, PRR20B, CRISPLD2, DCAF1, DUT, IL7R, RPL35A, SLFN11, EVI2B, OMG

Column: srep23857-s1.xls-Table_S13-Unnamed_22
Caption: Supplementary Information
Genes (36): GTF2A2, TP53BP1, CDCA3, MGRN1, HYOU1, UBALD1, MRPS18A, MALRD1, RBFOX1, LRRC73, MAPDA, IGSF22, NUDT16L1, NUP88, DNAJB4, OSM, POLH, RPRD1B, ANGPTL2, LRSAM1, KATNAL1, ABCC10, LCMT2, KLC4, YIPF3, TNFRSF10C, IWS1, TJAP1, ZNF461, NT5C3B, CLIP2, DLK2, ESPN, GARNL3, GLB1L2, VEGFA

Column: srep23857-s1.xls-Table_S13-Unnamed_24
Caption: Supplementary Information
Genes (32): INPPL1, LAMB1, SH2D3C, PPP3CC, TASL, IGSF6, NCKAP1, PALLD, FOLR2, NFATC2, PIKFYVE, REXO2, CLEC4C, FNBP1L, MTMR9, PTPRK, FCER2, DNAH11, PACRG, ITGB5, CAV2, BLK, H3C7, PRSS23, PDE2A, CLPB, PPIC, TNKS, PHOX2A, SLC35G5, MDM2, SAMD12

Column: srep23857-s1.xls-Table_S13-Unnamed_26
Caption: Supplementary Information
Genes (29): BAZ1B, SACK1C, CLEC16A, ZNF282, MUC6, PRM3, PRM2, RMI2, PRM1, GARIN1B, CAPN11, IL17F, CHD1L, SEMA3A, SPECC1L, PF4V1, ACOT9, SSC5D, RNF17, TNP2, CD2AP, MTCH1, TMEM177, XPO1, SOCS1, SMARCD2, MZT2A, DBF4, ZCCHC13

Column: srep23857-s1.xls-Table_S13-Unnamed_28
Caption: Supplementary Information
Genes (36): OXCT2, ATP6V0D2, MLKL, ARNT2, ZBED8L, ZNF568, HSD17B4, PPIE, NPTX2, SLC35F2, ARF6, ANKRD6, CFAP69, CLDN12, TDRD3, SAMD9, AMPH, DIAPH3, SAMD9L, METAP1, PCDH9, ARMH1, WDR18, LMO7, BMP8B, PCDH17, PNP, MTCL1, SCLT1, PYM1, WWC3, PPA2, GNAO1, GTPBP10, AKR1A1, PSPC1

Column: srep23857-s1.xls-Table_S13-Unnamed_30
Caption: Supplementary Information
Genes (37): MANBAL, ILF3, SNX7, CUEDC1, PHLPP1, YAP1, BPIFA1, ASAP2, CD48, CD53, CBFA2T2, CTTN, CBFA2T3, ACTL10, IKZF1, BPIFB1, NR2F2, NECAB3, P2RY8, TMC8, ZCCHC2, SLC44A2, ATP9B, CDK5RAP1, RCSD1, DEFB130A, QTRT1, PIK3CG, AMOTL2, SEPTIN10, SH3BP4, BPIFA2, E2F1, C20orf144, MAPRE1, ARHGAP9, DNM2

Column: srep23857-s1.xls-Table_S13-Unnamed_32
Caption: Supplementary Information
Genes (33): POGLUT1, GSTO1, KIFBP, SPTA1, OR6N1, ATP5PB, MYH1, IFI16, DHRS7, RNPC3, PYHIN1, ISM2, FCER1A, PAFAH1B3, HENMT1, TIMMDC1, HBD, TMEM39A, FGF21, WDR64, CDKN2C, ADPRH, CADM3, CFAP36, OR6N2, AIM2, ACKR1, FAF1, MORC1, ACAD9, C8orf82, MAGEB18, CD80

Column: srep23857-s1.xls-Table_S14-Supplementary_Table_S14
Caption: Supplementary Information
Genes (263): TRIB1, MEF2A, FEV, BRAF, PKMYT1, WHR1, PSENEN, CTSS, FNTA, NUP133, SS18, SHISAL2A, SYK, FES, YES1, COQ8B, SS18L1, FLCN, FCGR2B, PHOX2B, PAK1, DTX1, CYSLTR2, OR2L13, TCEA1, CDK11A, TOX3, RALB, HOXD11, MAP2K6, TNFRSF17, CSNK2A1, CRP, TMEM74, CCND2, PIK3C2G, PLAG1, CREB1, ADGRG4, CNBP, RAD51, SPRY2, CHIC2, CHD1, REL, NFKB2, MAPK8IP2, BCL7A, PDK1, ACVR1C, PIM3, DAPK3, GNAQ, TP53, SET, IKBKB, CCND1, MYLK2, SRMS, KMT2C, CASP1, PMAIP1, KLF6, VHL, CSNK1G1, CDKN2D, RALGDS, SGK2, ORMDL3, DBF4, PIK3R2, TFPT, H4C9, TPM4, CCNE1, FGF19, IL1RN, ADCK2, CCNB1, SBK1, CAMK1D, OLIG2, XPA, SPAG8, TEC, FAS, CAMK2A, STK39, ACVRL1, DFFA, RB1, SPP1, TTBK1, FLT3, SSU72, PDIK1L, NCOA3, DIABLO, FGF4, GHR, CSNK1A1, RAP1GDS1, LNX2, STK26, PBX1, HSPA1A, AKAP12, IFNA2, RALBP1, PDPK1, HSP90AB1, CMC4, TCF21, SIRAL2, SMAD2, KLK7, AKAP4, SDCCAG8, CDC42BPA, BNIP3, CCDC50, GSK3B, BID, NLK, JUND, EIF2AK1, CXCL12, SLC60A1, MPL, CDK6, TRIM42, MAPK15, CDK10, FGF2, CHRNA5, IL1B, OMD, RIOK2, SCD5, PRKX, ATF1, ANGPTL4, MSH3, POMK, PLK3, TAL2, LIF, STK38L, BTG1, RAD51B, MUC1, NRAS, LYN, SDHC, BIK, CARD10, PI4K2A, IGFBP5, GPR137, IRAK1, CCR1, FKBP1A, NTSR1, GATA1, MMP9, ERLIN2, SOCS3, LYL1, NFKBIA, MTCP1, TFE3, HOXA13, MYLK3, CAMK2B, MKNK2, STK3, OXSR1, TNFRSF13B, YAP1, LEMD1, KRAS, GPR141, PGAP3, DKK1, CLK3, NEK8, TNF, SDHD, MKNK1, MAK, PSMA4, CCNG1, GRK7, TNFRSF12A, EGFR, BCL2L11, DAPK2, OMG, CXCL9, FADD, COPS5, CDKN2C, YWHAH, SBDS, CDK16, CXCL10, EIF2S1, STK35, CEBPA, C11orf65, KDSR, ETV6, TPPP, ITGB6, MPPED2, MYBL2, BRF2, TCL1A, STK38, IFNG, AKAP9, HSP90B1, BCL11B, MYCN, HNRNPH1, GPR183, CYCS, CCND3, GSDME, CRKL, CLPTM1, PLK1, PIP4K2C, AURKA, SERPINA12, TRIP13, NGFR, PDE4DIP, SOX11, PRKCA, BRD2, CCR6, SOX2, RRM2, RANBP17, CDKN2B, TLX3, MAPK13, ISG15, MAFB, TNFRSF4, NR4A3, TTL, TNFRSF18, CYP27B1, GATA2, BCL2, PABPN1, WT1, MOS, GTSE1, MAML2, THRSP

Column: srep23857-s1.xls-Table_S15-Supplementary_Table_S15
Caption: Supplementary Information
Genes (416): PIP4K2A, CMC4, WIF1, SSX4, PGAP3, CBFA2T3, FGF1, DYRK4, NGF, SERPINB4, CXCL12, PRKCB, WNK2, MEN1, CD79A, KLK3, PLPP5, KAT6A, FGF4, MYCN, DYRK3, USP6, TSSK6, PAXIP1, ERLIN2, CDKN2B, PDPK1, PRKACB, MYCL, FGF2, TAOK2, MIEN1, ADAMTS19, FES, WEE1, NLRP10, TRPS1, GUCY2D, STK24, RIF1, NTSR1, STK3, TNFRSF1B, PGGT1B, GRK4, TNFSF10, MYC, EIF5A2, CNTN6, CD40LG, FHIT, RIPK4, MAPK8, SS18, GCNT2, HIF1A, ZNF521, MPPED2, CLPTM1L, CCND3, FLNA, ITPR2, CDK12, TFG, MKRN3, EIF4A2, MAPK4, GRB7, NOTCH4, LTO1, SLC6A8, TP53RK, CLK3, EPHA1, FOXP1, NCOA1, STRADA, EIF4A1, CARD11, NRBP1, NTRK3, CIT, NRBP2, DYRK1B, FRS2, CDH1, RHOA, CCL5, RAD21, PLK3, PCSK7, EIF4E, ZNF423, CD160, SSX1, NPRL2, DNAH8, MCM4, CTDSPL, COA3, FADD, SMARCA4, RIOK1, ABCC4, LDLR, MECOM, CDH2, BICRA, EPHB2, AURKB, STK17A, TNF, TLR4, CXCR2, PI4K2B, DTX1, CCND2, PIP5K1B, SPRY2, FANCC, PAX5, PIK3CA, RET, TAL2, ATP10A, TRIM36, AKT2, MITF, EPHB3, SP140, MSH5, PIP5K1C, TPH1, STK32C, BRSK1, PCP4L1, SULF2, HSPA1A, CDH3, SGK1, TSSK1B, MAPK3, STK16, RPS6KB1, AIFM1, HASPIN, PSENEN, STK40, BRIP1, FLT1, FNTA, ITGB8, ZNF331, IFNB1, BRAF, CCNG1, GLG1, LGR5, CEBPA, YWHAQ, RBBP8, GUCY1A2, ALPK1, OMD, FLCN, ROS1, PTK7, H4C9, ACKR3, PIP4K2B, TEK, ACOXL, TRIM42, MAP3K11, SLC22A15, IKBKB, TNFSF11, NRAS, CYP1B1, LYL1, SIRAL2, CCND1, SLK, TRPM6, CSF3R, CDK14, TG, PPP2CA, BCL2L2, PDK2, PPM1E, PI4KB, BUB1B, THRSP, APC, PLAT, PRKCD, BTG1, CDK17, POU5F1, JAZF1, PICALM, HIPK4, LTK, NEK2, TAL1, EIF2AK4, BNIP3, HDAC4, TRRAP, CDKL1, PXK, RIOK3, ERBB3, TP53, CDC42BPA, SBDS, STAR, OXSR1, CDH11, CHD1, CSNK2A2, TNFRSF12A, CHD8, LAMA1, MUTYH, MTUS2, TUFT1, TNKS2, ILK, RB1, SMAD2, PIM3, CSF2, MED13L, KTN1, CACNA1F, SOX11, LRRC2, CASP8, JUN, RARA, PLCG2, CXCL9, HSP90AA1, CASP4, STK38L, NUDT11, ACSL6, MAPK8IP2, MAP2K1, NEK8, ESR1, HUNK, CASP7, SCD, FGFR2, MLLT11, MYO18B, RBL1, MLF1, ASTN1, B3GALT6, RHEB, CCDC170, MAK, STK39, PCNA, EIF2S1, LIMK1, ACACB, MAGEB16, GOLPH3, COL14A1, HMGA2, ADHFE1, GHR, MCL1, MAST3, STK25, FBN1, IL1R1, DMPK, INSR, PKN1, CREB1, CAMK1, SCD5, MLH1, PAX8, WT1, GLI3, TRIB2, TRIB3, MAP3K13, NEK4, MAPKAPK5, VHL, PXN, PAWR, RUNX1, TAB1, ULK1, ERBB4, TLK1, TRIP11, BRD3, LAMP1, FANCG, RAD51B, XPO5, VRK1, PCM1, MAX, NEK7, CASP1, PCDH15, CHN1, SRSF3, MLKL, MAP3K8, CXCL10, EML4, SMAD3, PDGFB, BIRC5, BUB1, NPAT, RALGDS, PTK6, CRP, WNK3, CYB5R4, ARHGEF12, SOST, BCL2L1, CDK9, CYP17A1, CYP19A1, HOXD10, SMARCB1, MIF, LATS2, EPS15, MMP20, MYLK2, NEK9, ITGA7, EPHA8, ZNF668, ADGRB3, DRD2, MAST1, CDC25C, BMI1, PIM1, HSP90AB1, TOPBP1, LDHA, CRKL, MAP4K2, PIP4K2C, KDSR, MDM2, CSNK1D, LEMD1, SDHD, KLK7, TFEB, MELK, CHL1, NF2, CLK2, CNTN1, ADAMTSL3, SERPINA12, GRAMD1B, ADGRB1, PSKH1, NUDT10, GRK1, TFE3, EPHB1, TRPM7, BCL2, LMO2, RALBP1, DDX1, MAP3K12, BTRC, CD44, NEK10, ROCK1, MYH10, FKBP1A, KIT, NCAM1, NEDD9, NLRP1, PRP4K, ETV6, ABL2, CTTN, IRS1, CTSL, NONO, LETM2, JAK1, HORMAD1, FMN2, LMTK1, DCLK1, NFKBIA, SDHC, INSRR, CDK7

Column: srep23857-s1.xls-Table_S16-Supplementary_Table_S16
Caption: Supplementary Information
Genes (554): EMILIN2, FAM90A1, JAGN1, ZSCAN22, CMTM1, ERICH4, H3C3, RIBC1, TAF15, KLRC4, STK40, SLC23A3, HIVEP1, NR2C2AP, EIF2AK2, HMCN2, CIRBP, H3C7, PLEKHH3, HOXC5, TMEM204, B3GLCT, CHRDL2, P2RY13, LCT, SLC25A3, EDARADD, OR7A10, MLXIP, PLRG1, KATNBL1, KCNA2, CES3, CLDN17, TDRP, SNAP29, PLA2G2F, SPICE1, ENPP6, PRDM5, PAEP, NPAP1, TXN, DCTN2, RREB1, COL19A1, KBTBD12, MYOZ1, MRPL39, GPR20, MTERF2, LEFTY2, HCAR1, PSG2, PPA2, SLC22A23, DOCK3, OSM, TTI1, ANKFN1, TCN2, VPS29, SPTBN2, DRC8, RNASE7, BMP3, ATP6V1G1, PLCD1, GATB, EQTN, FIBP, DMAC2, TPO, CRYBA1, ZNF205, CEP41, CTDSP1, GNE, NLRP12, MRPS28, RIPOR3, CLINT1, WWP2, RARS2, LMOD3, MORN3, MSMB, ZMYND8, STRN, SMAD1, ITLN1, SHISA9, GBP6, ARK2N, TOGARAM1, PHYKPL, WDR5, GREB1L, CCDC97, GPKOW, ATG101, PEX2, GRM6, ST6GAL2, ZCRB1, PIK3CG, TOGARAM2, CD36, RASSF3, THEM4, TBX20, ACOT12, CAPZA2, CRCT1, MBD2, NUMB, SPAG16, WDR86, CAMSAP1, NUP210L, MRPS21, NHS, BEGAIN, MICU1, DNAH11, SEPTIN9, FSIP1, RNF32, PTH2R, MEOX2, KDM1A, GLUD1, ZNF835, TLR8, IL26, ASIC3, PFDN5, FIMP1, SORCS3, SLC38A5, BIRC2, MCMBP, WDR27, PSMD9, ADAMTS19, OTX2, KCNJ3, SPIC, TAF7, GALR2, OMP, DCPS, CFAP46, ZBTB46, TYROBP, BTF3, ZKSCAN3, CA13, PAK1, TAB2, CFAP161, OSBPL9, C11orf16, GTF2H4, OSBPL11, TULP2, AGFG1, EOGT, KIR2DS4, CAPN11, FAM221B, RNF168, MYL5, SGCA, HTN1, OR7A17, MAN1C1, ZNF784, MNT, CAMK1G, IFT57, ATP9B, PRSS53, ZNF793, UBQLN2, RPP25, HAPLN4, TMCO5A, KCNAB1, CCDC148, NKAP, INTS1, WSCD2, UBN1, LSMEM1, EIF3B, SCN8A, UFSP2, FICD, ARMC1, CHADL, PTGDR, SSC4D, LGALS2, SCML4, ATG12, PURA, SLC1A2, EHMT1, NXT2, ZNF597, DRC11, TVP23A, ACMSD, FBXO39, HAL, NOS1AP, RORB, SPATA12, LCMT1, CACNA1A, EDNRA, ASB2, CEMP1, ZNF549, KLHL11, MTFR1L, RPE65, YTHDF1, PRG4, COL6A5, POU2AF2, F9, KCNV1, HSD17B12, COQ5, MARCO, POLR3C, PCDH15, ZNF385C, TMEM255B, MUC7, DCDC1, ACKR1, RMC1, RETN, H2AC16, ENTREP2, NUP88, CCDC25, TLL1, IFNA1, LECT2, CYP39A1, S1PR3, RUNX2, SREK1, FCRL3, RABL6, MEP1B, NLN, OXTR, HIVEP3, SSX3, PPIA, ZYG11A, LRRC57, CTDP1, GORASP2, ORC1, SYNE2, GDF15, SCGB3A1, LRRC4, CAMLG, FAM9A, SH2D1B, SOAT1, FRMPD4, ADAP2, GK5, NUP54, TUNAR, LPCAT3, ARL15, CES2, CLEC7A, OR8D2, ZNF461, SPRY2, MT3, MT2A, LGI3, CDH20, CARD18, LDHAL6A, TBX22, H2AP, ADAMTS9, BRK1, ARHGEF26, CD34, FOXO3, ECHS1, MAGEB2, UBE2R2, ZIC4, POU6F2, TM7SF3, ASIP, MMP24, CERK, SLU7, HSF2BP, S100A12, GIGYF2, ITGA8, PDE6H, KCNH4, ABCB1, VGLL2, OR7A5, COX7B, PLPP6, ZNF585B, HNRNPA2B1, TNNI1, CST8, IWS1, ZXDB, ODAD3, SNORC, TRIM67, DYNLL1, SMOC2, CHRM3, LRP8, BOD1L2, FOXK1, ARHGEF12, ZMAT1, MRO, MRPS17, PRKAB2, SHROOM4, ZC3H15, SLCO6A1, ADH7, RAPGEF6, ZNF783, MCM9, CKMT2, SIRAL1, SKIC2, OPN1SW, SYT16, CYS1, DEK, POU5F1B, ORM2, RSF1, AGO1, RNF148, MUC6, RFX2, TMPRSS11E, NPPC, HOMEZ, PF4, SPATA9, GJB1, ANKRD45, WWC3, RASGRF1, LRAT, SOD3, NCR2, PSMA3, SLC24A4, COPB1, RAMP3, CLEC4C, NDST3, GRIP1, MUC5B, FCAMR, HYDIN, KANK3, ISOC1, RAB4A, KPNA1, TMEM232, FAM220A, HINT1, GPATCH2, PPP6C, CRYBA4, ANGPTL3, ZPLD1, LRG1, RNF170, LSM11, IGSF6, ASZ1, NGF, AANAT, SLC5A7, CSTF2T, PCDHGA1, MESP2, EPHA6, MPO, M1AP, CLEC5A, FTHL17, SLC4A1, ZNF526, DMRT3, ASB4, ZFP57, TMEM252, PACRG, DENND1A, TAFA1, CAMK2N2, PRKRA, VWA5B2, NR2E1, BRIX1, PLP1, USP15, H2BC3, GAPDHS, CASP14, PRKDC, VWDE, FURIN, ARG1, PPP1R3A, CDIN1, DSC1, CTBP1, MID2, CASS4, C9orf85, RAET1E, CSF1, ARL2, FASLG, TBC1D14, PRND, CCDC32, PAPPA2, NPL, PLEKHG4B, KIF2B, LBP, STOML2, MUC12, PDE7B, HCN1, HRH4, CPNE5, A2ML1, CST2, EMD, TAAR1, FRZB, NR2E3, TRAF3IP3, NDEL1, KCNJ8, FRY, MDM2, PLEKHB1, PRKG2, ATXN7L1, JRK, RHCG, MAPKAPK2, CEACAM8, CD163, SELE, LUZP2, HOATZ, PGS1, VEPH1, EIF5B, LCE1B, MYO18B, IL17F, SLFN11, LRRC70, TNFRSF1B, TREM1, IFITM2, ELP2, TSHR, GPN2, UST, TCTA, DIMT1, LRRC4C, NQO1, KRT40, ANKRD6, FABP3, QRFPR, NFYB, TCN1, CERS2, RNFT1, ZNF814, C6orf163, CDH6, ACE2, ATP8A2, LYZ, MYBPC1, MZT2A, MAJIN, GBA3, GOLGA7B, ITPRID2, CCSER1, ZNF225, YWHAH, CAPZA3, KCNJ9, CDKN1B, HRCT1, LCN1, DOLPP1, GPR137C, DNAH14, EIF2AK1, NTF3, NECAB1, CEP128, LYPLA1, DENND2C, PP2D1, ECRG4, SC5D, EP400, WDR81, UBA3, CATSPERD, CWC27, MALRD1, SLC30A5, FNDC9, CFAP45, NPC2
